Paper: PMC9122264 (part 2 of 7)
Gene lists read by software from the paper's tables and supplementary files (Rummagene). Names were converted to human gene symbols, whatever the organism studied; row order is not kept.

Column: mmc5.xlsx-Proliferating-Gene_ID
Genes (903): POLR3K, PLAAT4, ATP5MC2, HCST, COTL1, ST6GAL1, RBL1, CCT5, CETN3, RPL11, LRRFIP1, NUDT21, NDUFB2, CENPE, KLF12, BCL2L11, ZNF638, SMC3, SAE1, HMGXB4, ARPC2, HEBP2, TUFM, PPIA, PDGFA, MT-CO2, CCSAP, CSK, LBR, POLA2, RALY, DUT, DIAPH3, MTHFD1, KIF15, TMED10, SARAF, RPL30, MIF, MRPL57, RPS28, EPC1, TOMM5, NDUFB7, SKA1, CTLA4, GZMK, ASPM, ARHGAP11A, EZH2, DNAJB14, PAK2, SMS, CSGALNACT2, BARD1, SMAD7, OAZ1, CYRIB, ELAVL1, TSC22D3, TFRC, KLF3, TYMS, DHX9, STK38, CTCF, HIRIP3, RPL6, BTN3A2, HJURP, UBL5, PSIP1, BTG2, MYBL2, ETS1, ANKRD12, MMS22L, STMN1, DSCC1, RPS14, CENPK, SNF8, PBXIP1, SUB1, DEPDC1, ANKRD35, PSMA1, EEF1D, LCP1, HNRNPA2B1, FAM111B, SRP9, RAD51, LIG1, IDS, RPS16, CAPRIN1, PFDN5, NSD2, PSMB8, TMEM263, CHMP1B, CENPA, PITPNC1, CALM3, ARRDC3, RPL35, CCNB1, MYCBP, MCTS1, ZC3HAV1, BCL2, JUNB, PKMYT1, FIS1, PCMTD1, E2F7, CD38, PNPLA8, LMNB1, CENPO, CENPM, ICAM2, MZT1, UBE2B, SASS6, NCAPG2, PCBP1, FOSL2, SNRPD1, RPL32, BANF1, YWHAQ, RBM17, FOS, FDPS, RPL37A, TPI1, MRPL12, SKA3, HAT1, ZDHHC12, RPL22, PDE4D, BATF, HSP90AA1, SUPT16H, FAM111A, MRPL35, CKS2, NAP1L4, ATAD2, C1QBP, LTA, SCML4, GPR174, EXOSC8, RABL6, RPL35A, RPL14, ARL3, RSL24D1, MT-CYB, RPL39, ACTL6A, KIFC1, COPS9, ABLIM1, IFITM1, TNFRSF14, TOPBP1, SPC24, S1PR1, HSPA8, FBXO5, HNRNPU, TCF7, TTK, CIP2A, MPP7, MATR3, OXCT1, SET, STIP1, ARHGEF39, ELOB, GDI2, TRAPPC6A, ANP32A, TMPO, SENP6, CSNK1G3, MIS18BP1, E2F8, NCAPG, YEATS4, KLRB1, GABARAP, RPS20, SSNA1, DCTN3, PTPN4, SHCBP1, HBP1, NUSAP1, PRKX, HINT1, TXN, FKBP5, KLRD1, UBL3, PARP8, CENPW, CST7, NCAPH, NUCLEOLIN, EIF3A, RPS12, SMC4, RGS16, GPX4, PTPN7, NR4A2, CEP20, GZMH, N4BP2L2, CPAP, LAGE3, CORO1A, PTBP1, NR3C1, CCL3, MAD2L1, CALM2, CCT3, ARHGAP9, HNRNPK, HMG20B, TPX2, SGO2, MGME1, IFRD1, DNMT1, RNF157, CCDC34, RCC2, SLAMF6, PDCD4, CDCA5, HIVEP2, ATP5PF, HNRNPF, RPL18A, KPNA2, CKAP5, KIF23, CENPH, NUF2, HDAC1, FUBP1, ACTR3, TOB2, ARHGAP19, NCAPH2, ANP32B, CEP295, MRPS14, PPP1CA, EIF4EBP1, PGK1, POLD2, TIPARP, LSM7, MCM10, RAD21, LDAF1, RPL38, PRDX1, CD84, HNRNPD, GALM, RPL22L1, ASF1B, TOB1, MRPL51, SNRK, PLAC8, LAG3, TGFBR2, GZMB, CEP55, TMEM109, SUZ12, CD46, LAP3, GADD45A, RPL18, BHLHE40, CHD4, CDK5RAP2, MCMBP, KIF18A, RPS7, CHCHD2, CEMIP2, CEP192, BRCA2, TTF2, NASP, ATP5F1A, GMPS, UCP2, DDX24, TMEM50A, PRR11, BUB1B, RGS1, MPC1, RAPGEF6, CCT7, MTFR2, DHRS7, VIM, HNRNPUL2, GNAI2, PARP1, DNAJC9, SRPK1, PYCARD, DTYMK, NDUFB1, PIN1, CDKN3, PCNA, STIL, BTN3A1, RIPOR2, APOL2, FBXO34, SIK1, CLIC1, FEN1, NSL1, CDK2, GNLY, CD27, SMC6, GZMM, GAPDH, SNRPD3, ZNF93, KNTC1, SNRNP25, HSP90B1, RPL23, CYTH1, MKI67, UBA52, FURIN, PA2G4, TMSB10, MT-ATP6, SERBP1, UBALD2, YWHAH, ITGB3BP, PRIM1, ZMIZ1, TPM3, SNRPG, RACGAP1, JPT1, MCM6, PKM, RPA3, TK1, HTATSF1, MCM4, CCPG1, RPS27, FOXP1, NDUFA3, ARPC5, TNF, ZNF331, RPS13, ANAPC11, RNASEH2B, CAPZB, CFL1, LASP1, CDCA8, PDS5B, RPL27A, CANX, ATP5PO, MTDH, ZFP36, PECAM1, CEP152, ZBTB21, GZMA, GRB2, GINS2, FLT3LG, KIF2C, RAN, ESCO2, IER3, HDGF, YWHAE, PKIG, LY6E, TUBA1B, MSN, CAPZA1, RAC1, ATAD5, LSP1, YWHAB, MYADM, LSM5, MYH9, AURKB, ARHGDIB, RPL10A, GPR65, DAZAP1, NABP1, CDCA4, SYTL2, EIF1, HNRNPL, DHX15, RAC2, ARPC4, PSMA4, ILF2, KIF20B, ARPC3, CAMK4, DSN1, CD2, YBX1, DEK, VDAC3, ATM, SNRPD2, RPS27A, NUP210, GMNN, INCENP, TOP2A, ARPP19, PTTG1IP, MAPRE1, EIF2S2, PTBP3, RPL26, TPRKB, MAD2L2, ADA, CLTA, PTMS, RFC4, MZT2B, RPS29, TMEM97, PSMA7, ACAT2, KAT6A, MCM2, MRPL13, CKAP2L, EPB41, SRSF10, SSH2, ZFP36L2, PBRM1, SYNE2, HNRNPAB, MPHOSPH9, ROMO1, RECQL, PTTG1, ATP5MK, RAD50, TAGAP, AKAP13, SLC20A1, WDR1, RAD51AP1, GEN1, NUTF2, SPDL1, MTHFD2, PIK3R1, SSRP1, TYROBP, PPIL1, PCLAF, SRGN, ATP5F1C, SMC1A, PTP4A1, GYPC, PRKDC, SLBP, ECT2, IFNG, CREM, SRSF1, RPL37, PHF19, NCAPD3, FABP5, HINT2, ATP5F1D, XRCC6, HMGB2, PTMA, PHTF2, CBX3, SLC25A11, RFC1, ORC6, PSMD1, MYLIP, CRIP1, RPA2, RBBP7, NDC80, KNL1, CHAF1A, NHERF1, PPA1, NFKBIA, TRIM37, RPN2, BUB3, BAZ1B, CDC6, TRIP13, ISCA1, P4HB, SPATA13, IQGAP2, LAT, STAT1, ITGA6, TAP1, PARK7, ACYP1, DNAJB6, IDH2, RTN3, CXCR4, WDHD1, EED, ANKFY1, RPLP2, EIF5A, SLC29A1, CDC20, VPS35, LSM4, SGO1, CKS1B, MT-ND4, RPS3A, CNST, PCNT, ACTG1, AURKA, PPP2R3C, FGL2, TMEM154, MTA2, PAGR1, POLA1, TPR, KHDRBS1, IL10RA, PER1, ATP5MG, CNN2, ETS2, RPL19, CKAP2, PTGER4, ITM2A, RPS17, NR4A3, CBFB, BCL11B, INPP4A, PGGHG, HOPX, UHRF1, TGFBR3, HNRNPH1, SERPINB1, ATP5IF1, TCEA1, TRAPPC1, APRT, TRIM22, CDCA3, KIF14, HELLS, EIF4G2, SAMHD1, HMGB3, HNRNPM, PPM1G, PPIH, CCP110, DLGAP5, PSMA5, ENTPD1, XPO1, NAP1L1, CMAS, TMSB4X, REL, FOXM1, TPT1, RPS6, SERINC1, USP36, SMC2, CIAO2A, IQGAP1, PMAIP1, ARID5B, TEX30, CCL5, DDX11, DAD1, GPR183, PFN1, PSMB3, SENP7, BOLA3, LIN54, ILF3, PSMB1, BOLA2B, MASTL, VRK1, CEP128, RFC3, SPC25, IL2RA, CAP1, SP110, CMC2, RBMX, CCNF, LSM2, SMARCC1, JMY, MT-CO3, BZW1, ODF2, ACTR2, PSMB7, SRRM1, DYNC2I2, NEDD8, CACYBP, ACTB, KPNB1, RPL13A, YPEL5, GTSE1, PTGES3, HP1BP3, SYNE1, HNRNPR, RFC5, P2RY10, DBF4, ADAM19, MRPL52, AK2, PSMB9, TAGLN2, RPL13, RBPJ, DDIT4, DARS1, ANLN, CCNE2, ORC1, CENPN, TGFB1, KIF22, WDR76, NUDT1, HMCES, CENPT, DCK, MSH6, ETV3, TSPAN31, CCND2, TNRC6B, PSMD2, PSMD8, PRC1, IPCEF1, CLSPN, RRM2, CREBRF, IL7R, ITGB1BP1, PGAM1, CARHSP1, HNRNPA3, CCT6A, ITM2C, FANCI, RPS24, SRSF4, SDF2L1, CDK1, RBX1, SIVA1, CLIC4, CDCA2, GSTP1, ENO1, TUBB4B, ADTRP, PFKL, DBI, GABARAPL1, UBE2T, TOMM7, ZWILCH, RABGAP1L, ARL6IP1, XRCC5, ZWINT, DCTPP1, TOX2, TMSB15B, CDC14A, MSH2, PLGRKT, PLK1, ZBED2, RPS25, NRM, MYCBP2, MCM7, PSME2, HSPD1, ALYREF, CCNB2, UBE2S, RANGAP1, IKZF3, AHNAK, AHCY, S100A4, HEXIM1, SYTL3, DHFR, ARPC1B, MIS18A, SP100, RHOF, SNRPN, ANP32E, ARPC5L, CCNA2, ATXN7, ANXA1, MCM5, NOP53, NR1D2, ARL5B, TSLIG3B, ZGRF1, ERH, RRM1, CENPC, GMFG, RPS11, HSBP1, MCM3, GLUL, RNASEH2A, IPO5, TENT5C, POLD3, SNRPA, KIF5B, TRA2B, POLQ, ATP5MF, CTSB, ERN1, HMMR, PRDX3, NAA38, HMGN1, SYAP1, CENPU, PSMB2, FCMR, PSMG2, DTL, SH2D1A, ANXA2, ANXA5, RGS9, RFC2, CD37, DDB2, CLINT1, MRPS21, NEK2, PSMA3, UBR7, CD48, NDUFC2, MSL2, BIRC5, GPCPD1, COPS3, NONO, TACC3, B2M, BRIP1, KIF4A, CIT, RBBP8, GLRX3, SFPQ, AFF1, LEPROTL1, SKA2, DDX39A, CD7, TAF7, ITCH, CNOT6L, BTG1, DPM2, SNRPF, LNPEP, NCAPD2, CDCA7, GINS1, USP1, LGALS1, DAP3, CHEK1, IL23R, FDFT1, RPS23, SPCS3, NUCKS1, PLK4, SRSF3, BUB1, RPL10, RHOA, PSMC3, SNRPB, EBNA1BP2, CENPF, HMGB1, NDUFB4, POC1A, SLC25A5, CBX5, PSMD14, SPAG5, KIF11, RANBP1, RPL31, AKNA, RPL9, FXYD5, HAUS6, DDX5, MELK, TFDP1, ZNF367, LSM3, BRCA1, STK39, CDKN2A, TXNIP, ISG20, AGPAT5, BCAP29, DMAC1, TUBB

Column: mmc5.xlsx-T1T17-Gene_ID
Genes (345): IER3, CMC1, PKIG, STAT1, PDIA3, PTP4A2, IRF4, B4GALT1, IPCEF1, CRIP1, PAK2, CAPZB, EPB41, SPCS1, TRPS1, FKBP5, PSMA4, NR4A2, CCL3, BEX1, FCMR, MIF, ZC3H12A, TPI1, CD226, PAG1, MTDH, PRKCB, DPP4, APOL2, FAR1, SH3BGRL3, IL10RA, PSME2, ACTR2, ITM2C, PMAIP1, DUSP10, SEC61G, PITPNC1, ARL6IP5, XYLT1, MT-ND3, CD40LG, BATF, GTF3C1, LYST, ACTR3, STK17B, FURIN, NFKBIA, CST7, SSR2, LTB, GNAI2, GPR174, RPL39, TUBA1B, SERF2, DDIT4, UBE2D3, KLF12, XBP1, VPS37B, PMEPA1, SURF4, HSP90AA1, CTSL, FOS, RORA, LAPTM5, ICAM2, CD2, PFN1, KLRB1, UBE2J1, MAPKAPK3, PLXNC1, CXCR4, TRAM1, CXCR3, PFKFB3, SH2D2A, SLAMF1, YWHAQ, MYL6, SLC2A3, TMED3, CALHM6, PLAAT4, S100A4, RPS27, IL18RAP, CCR6, RIPOR2, ENTPD1, TMEM154, IFNG, TGFBR3, SYTL3, ZFP36L2, ICOS, TUBB, ITGAE, NABP1, MPP7, CEMIP2, ABRACL, KCNA3, RAC2, TNF, AHNAK, STK17A, STMN1, MT-CYB, ALDOA, NR3C1, ELOB, HSP90B1, MFHAS1, MT-ND4, PRDM1, CD6, NIBAN1, IFI16, CD53, ARL3, HDLBP, ATP2B1, CD8B, IFNGR1, LSP1, ARHGAP9, S100A10, LAT, PDGFA, IL2RG, LCP2, RASSF5, SAMSN1, CHD7, CALR, NEK7, ITGA4, ACTG1, ATF4, P4HB, ENO1, CCND2, SLAMF6, CD82, CMTM6, CORO1A, RPS20, ARRDC3, KIAA0040, HOPX, UCP2, IDH2, BCAT1, ACTN4, LTA, NEDD8, STARD4, CD3G, ZFP36, EEIG1, DMAC1, ATP5MG, S100A11, SETD7, PGAM1, ZNF184, CD52, GLUL, SEC61B, GZMK, RGS1, SATB1, TSC22D3, PLGRKT, RGS16, MGAT5, DENND2D, MTHFD2, GMFG, CD38, COTL1, ADAM12, RBPJ, ATP5F1E, BIRC3, DUSP5, STX11, TNFSF8, ATP5MF, SERBP1, ERO1A, CPD, RUNX2, SMCHD1, ROMO1, GZMH, CAP1, GZMM, ABLIM1, EMB, GAPDH, IQGAP2, LRRFIP1, CLEC2B, SYT11, DBI, PGK1, ADA, KLRD1, CFL1, TMEM263, TOB1, NSMCE1, MT-ND2, PKM, ARPC1B, CD27, TYROBP, PPP1R15A, CD44, IRF8, ARPC3, NFKBIZ, FYB1, STK38, SDF4, IQGAP1, GALM, CNN2, RGS9, PGGHG, S1PR1, PRKCH, HSPH1, CD84, ELL2, SPOCK2, CCR7, SEC11C, CD74, TNFAIP3, IFITM1, BCL2L1, RPL27A, FNBP1, MT-ATP6, GNLY, GPRIN3, PDIA6, TNFRSF25, PLAC8, PRDX1, RAB11FIP1, GPR183, GABARAPL1, ANXA6, DNAJB1, JAML, SLA, ETS2, RABGAP1L, MXD1, CANX, BHLHE40, ADGRE5, DAPK2, CLIC1, SRSF3, CSF1, EVI2B, NDUFS5, SPCS3, KLF3, IL2RA, DUSP16, CXCR6, CTSB, HIF1A, ARPC5, PSMA7, CAPG, GPCPD1, ZBED2, BCL2A1, TIGIT, CD7, ECE1, BCL2L11, DUSP1, CCL20, CCR5, GZMA, MYH9, TXNIP, CD3D, ADAM19, CERK, RPS6, SPINK2, HMGB2, ARHGDIB, MT-CO2, TCF7, SIT1, CAMK4, CLEC2D, PA2G4, SERPINB1, MT-CO3, PERP, RPL36AL, MTHFD1, RAP1A, MSN, TMSB4X, TFRC, G3BP2, EED, CTLA4, HEXIM1, YPEL5, TSPAN13, MOB1A, NDUFB2, LST1, HNRNPLL, IL23R, CCL5, FAM107B, SSH2, ACTB, IKZF3, LCP1, TPM3, FOXP1, NUCB2, SYTL2, IGF2R

Column: mmc5.xlsx-T1T17_Subpop_1-Gene_ID
Genes (170): SFPQ, EIF5, LTA, AKAP9, FXYD5, TENT5C, TESC, PDE4B, ZC3H12A, EMP3, IFI27L2, SLAMF7, DYRK2, SON, CD84, MFNG, SYTL3, TFRC, LAPTM5, UBL3, BLTP1, NCR3, DOCK10, TMEM123, PRF1, ANTXR2, GZMA, CCNI, KLRD1, JAML, GNLY, MYADM, PDZD8, ITGAE, IFNG, CD8B, CXCR3, PTTG1IP, CD6, CAPG, EVI2B, MACF1, ELL2, GPRIN3, CD4, CD38, ABLIM1, WAC, ENTPD1, RPL28, ITGA4, ZFP36L2, GLT1D1, ELF1, HSBP1L1, YIPF5, NIBAN1, ITGA6, CD3D, DUSP4, GSPT1, HEG1, PDE4D, KLRK1, TPI1, DUSP5, MBNL1, NR3C1, CISD3, TOB1, TRIB2, GTF2A1, AKAP13, ADD3, CTSW, S1PR1, CD5, DNAJB1, IQGAP2, PKM, CD46, PRRC2C, IL18RAP, TMEM263, EML4, GPR65, TIPARP, NACA2, SKIL, IGF2R, CCR6, PDGFA, CD8A, JMJD1C, SH2D1A, SRSF5, RPS18, GLUL, NKG7, FKBP5, RIPOR2, MCUB, ST6GAL1, TACC1, GZMK, FGL2, CCL20, CDKN1B, GOLGA4, CCL5, ATP2B1, BIRC3, IRF2BP2, GZMH, ARL5B, LMNA, RGS16, CCND2, RGL2, CST7, PIK3AP1, CYTH1, CDC42SE2, CRTAM, IL2RA, GAPDH, SNRK, HSPH1, CCL3, SPINK2, KLRC1, LAG3, SAMSN1, FYB1, DMAC1, MYCBP2, CTLA4, TXNIP, GPCPD1, KLRF1, PPP1CB, RAP2B, TIGIT, SYNE2, MIF, ZBED2, HECA, TNF, SMCHD1, TMBIM4, PTMS, ACAP2, ANKFY1, SLC35E1, GADD45B, IER3, IL7R, SARAF, ITGB1, PDE7A, ENO1, SOS1, RAN, ZNF331, FLT3LG, BPTF, ARID5B, ODC1, DAPP1, SCML4

Column: mmc5.xlsx-T1T17_Subpop_2-Gene_ID
Genes (126): FYB1, TNF, DAPK2, GZMK, DSTN, CCL20, TFRC, CXCR6, KLRF1, PRDM1, HEG1, SYTL2, CRTAM, BHLHE40, ENPP4, SH2D1A, PRF1, CD164, PKM, GZMH, CCL5, RBPJ, ARL14EP, NR4A1, JAML, SAMSN1, RUNX2, BTG2, GADD45B, LTA, IRF1, ARID5B, PTGER4, KLRC1, CCDC167, TNFRSF18, CTSL, MOB1A, DNAJC1, HCST, CAPG, GTF2A1, CFLAR, TNFSF8, CTLA4, IL2RA, MDFIC, CD46, KLRD1, RGS2, CD40LG, PTMS, HERPUD1, SYTL3, FGL2, CD27, KLRK1, SOS1, NKG7, RGL2, TGFBR3, IL6ST, IER3, COTL1, GZMA, FOSB, ABHD13, TIGIT, ITGA1, FKBP5, CD4, GRB2, SLAMF7, CTSW, CD8A, RGS16, LAG3, CD5, ERO1A, BIRC3, PIK3R1, KLRB1, CD82, ITGB1, CD69, PIK3AP1, HSPH1, PREX1, BATF, IFNG, RAC1, OTULINL, RPL37, TNFRSF4, DAPP1, CD8B, MTHFD2, IL7R, MBNL1, RSRC1, TUBA1B, PKIG, DBI, NFKBIZ, CST7, ECE1, ZFAND5, NIBAN1, DNAJB1, ETFB, CHD7, ST6GAL1, IRF4, IKZF3, IFI27L2, PERP, RAB11FIP1, GABARAPL1, IER2, RPS18, ELL2, NACA2, DNAJA1, GNLY, NFE2L2, RPL28

Column: mmc5.xlsx-T1T17_Subpop_3-Gene_ID
Genes (403): PFN1, CLIC4, UBE2B, GEM, CALCOCO2, UFM1, IDH2, VEZF1, SARAF, IL26, PRKX, CCDC167, FBXO34, DYNLT1, CREBRF, LEPROTL1, TMEM263, GOLGA4, TNFRSF8, ACAP2, PGAM1, GZMH, CITED2, SRI, GPR65, FCMR, PFKFB3, CD274, SCML4, ARHGAP18, FGL2, GPI, RAN, MYADM, FAM13B, SAE1, FXYD5, MCM4, EVI2B, GLUL, CCR6, RASA2, HERPUD1, ITCH, MACF1, ODC1, H3-3B, PRDM1, AHI1, ATF7IP, CENPF, MBNL3, PIM1, JMJD1C, UCP2, UBE2J1, CD5, SOCS3, ITGA6, TIGIT, DHRS7, ELF1, ARL5B, ADD3, HECA, ANKRD44, CDC42SE2, RGS16, DUSP4, SLFN5, EZR, DUSP1, ELOVL5, PDE4D, GZMA, ABCG2, ETS1, RELL1, GNG2, TP53BP2, ADTRP, FOSB, EPB41, SKIL, ZBED2, HMGB2, TMEM123, STARD3NL, IL18RAP, TESC, PIP4K2A, YPEL5, FRYL, ATP5MC1, PCM1, FAM89B, KLRB1, PRP4K, CKS2, FOSL2, ARHGAP30, SMARCA2, ARL6IP5, SYNE1, NUB1, TNRC6B, SRSF5, TGFB1, GZMK, DNAJB6, CNST, STX11, P2RY10, ARL4C, TRMT10C, CD69, BCL11B, ETF1, IRAG2, EEF1G, GNPNAT1, FDFT1, EEF1D, FYB1, PAG1, CTLA4, RGS2, IL10RA, ANTXR2, MKI67, HNRNPUL1, CNOT6L, ANKFY1, LTB, ZNF331, TXK, RPL37, SKAP1, WSB2, HSPA5, CD40LG, PIK3R1, MCM6, DBI, SEC61G, PIM3, TXNIP, TNFRSF18, NSMCE1, PKIG, BTN3A2, RGL2, RHOH, IFI16, HIF1A, GALM, PITPNM1, IL23R, SLAMF1, RGCC, PITPNC1, EPC1, DNMT1, ANXA1, SRPRB, GPRIN3, ANP32E, NR3C1, MAN1A2, PTP4A1, CCL20, LST1, TENT5C, IL2RA, PDIA6, TIPARP, TGFBR3, LNPEP, IL4R, MYCBP2, ZC3H12A, PGK1, STK38, RIPOR2, DDX6, SLC35E1, PPM1M, SSRP1, XBP1, TPI1, CD47, BTN3A1, ENO1, TNFRSF10D, CXCR4, N4BP2L2, PPP1R12A, ADAM19, CCL3, AGPAT5, JOSD1, IGF2R, MSL2, CD3D, IL7R, ESYT1, AP1S2, CD2, PERP, BTG2, ICAM1, CCPG1, VPS4B, ITGB1, ALDOA, RAP1B, STARD4, PRDM2, VDR, CFLAR, ABLIM1, PTBP3, SERTAD1, IVNS1ABP, SYAP1, CDC37L1, TNFSF8, CHIC2, PTPN2, NR1D2, BATF, SLC20A1, CDKN1B, TFRC, ARPC5L, AK2, RNF19A, ZNF24, AKAP13, CIRBP, DEGS1, GAPDH, XPC, TNF, JAML, HCST, WIPF1, CD27, RNF149, SDC4, TRIB2, SNRK, HSP90B1, LAG3, YWHAQ, CASP3, DMAC1, SMAD7, PANX1, TAGAP, DUSP2, SPINK2, TNFRSF9, FLT3LG, ATRX, EHBP1L1, ITGA4, BPTF, NR4A1, PICALM, SETD2, TMEM154, ALDOC, ITGA1, CD38, PRKACB, NCR3, PKM, HSD17B12, ADA, CD84, ANKRD12, GIMAP7, UBL3, KDM7A, SFT2D1, LAT, KMT2E, LSM2, YIPF5, LTV1, CTSW, SLC1A5, ATM, IQGAP2, NABP1, PAPSS1, MBNL1, SMCHD1, EGR1, SLC2A3, ZFP36L2, TOMM7, CD82, G3BP2, CSRNP1, WAC, RBPJ, CCL5, ENTPD1, MIF, TDG, YTHDC1, PFDN6, ZBTB21, ERO1A, IL6ST, ECE1, RSRC1, CRTAM, BHLHE40, FNBP1, CHD7, DHX36, RANBP1, TMEM43, SRSF6, INPP4A, SAMHD1, TANK, PDZD8, SERPINB1, TMEM71, PMEPA1, STAT3, SLC7A5, STIP1, RBMS1, SYNRG, JMY, SYTL2, RHOF, TNFRSF4, KLF10, RAB35, IFNG, CAMK4, HIVEP3, PDGFA, CD96, MDFIC, NDFIP2, PARK7, PLXNC1, ISG20, REST, SLA, TRA2A, RESF1, PDE4B, RORA, BNIP3L, GADD45B, CCDC69, RAB11FIP1, PPP1CB, PLGRKT, MARK2, MCUB, TOB1, EML4, ITPR1, RGS3, HSD17B11, CDC14A, PPP2R5C, EGR2, SYNE2, TNFRSF25, GNL2, SMS, SLK, TMBIM4, LTA, SENP7, NFKBIZ, CNIH4, MTHFD2, GSPT1, RABGAP1L, IER3, P4HA1, IER2, CSF2, COL5A3, DUSP5, GNL3, VCPIP1, SLC43A3, SERINC1, IRF4, ARHGDIB, SETX

Column: mmc5.xlsx-T1T17_Subpop_4-Gene_ID
Genes (377): SUB1, GTF3C6, IGFLR1, PDCD4, PGLS, SPOCK2, MLEC, GPR18, ATP5F1A, SQSTM1, LAT, ENTPD1, MYCBP, SPCS3, RAP1A, NIBAN1, RAB22A, SDF4, SRP54, NAB1, SEC61G, KPNA1, CYTH1, CCNL1, TARDBP, TOB1, TMED3, ANKRD11, JPT1, MGAT5, SRPRA, DNAJA1, PLPP5, EIF5A, PMEPA1, ABRACL, CACYBP, ZNF267, RAPGEF6, TMEM43, SLC6A6, HSPB1, GIT2, SDHB, CCNY, GLRX3, CXCR6, GPR65, NDUFS6, RBBP7, SERPINB9, ARRDC3, DAPK2, ZNF706, RGS16, ARHGAP9, KLF10, FOSB, PARP1, POLE4, PFKFB3, PSMB4, SMARCE1, NR4A1, ZNHIT1, SORL1, TXNDC15, CARD19, TFAM, KDELR2, IL2RA, PIK3AP1, EPRS1, CCDC186, SLC20A1, MRPS18B, POLR2A, PCGF5, BHLHE40, SENP7, HNRNPD, IL18RAP, SSU72, BCAP29, TENT5C, ATP5MC1, ADIPOR1, BAG3, IKZF1, PTRHD1, CALU, IER5, CD4, TPM3, RBM25, NDUFB6, TAGLN2, CD2, CLEC2B, CCDC117, TM9SF3, RHOA, ADAM19, YIPF5, YWHAQ, NUTF2, NSMCE1, LATS1, SRI, TOMM7, PSMC1, TAGAP, PDGFA, TMEM167B, AK2, ITGB1, DERL1, RPS6KA1, SRSF11, F2R, RASSF5, IL2RG, UBE2L6, CERK, EMC6, ELL2, MTDH, KLRD1, OST4, PSMA5, RANBP1, ARF6, TFRC, GALM, CD8B, RPL27A, PKM, NAA20, TSPYL2, DOK2, TPI1, TMEM50A, PLEKHJ1, NEDD4, TNIP2, PRKCQ, LY6E, RORA, CHORDC1, EIF4A2, CXCR4, CAPG, FAM53B, CLK1, HSP90B1, IFNGR1, DUSP1, TOX4, FBXL5, PSMD7, CLEC2D, SNRPG, GPR171, ZNF281, TNFRSF25, PSMA7, MRPL41, NDUFA6, DNAJA4, HK1, ETS1, SATB1, DNAJC15, RABGAP1L, CNBP, CDC50A, MED13, ACTR2, NKRF, TNFRSF1B, DMAC1, FURIN, RAB5C, MTHFD2, HDAC1, CD47, UQCC5, ATP5MC3, ST6GAL1, RGS3, TBCA, CGAS, PMAIP1, API5, WAS, IFRD1, EPS15, IL4R, HSPA13, PDCD6, WAPL, OSTM1, PSMD1, PTPN1, ROMO1, CCR6, CTLA4, MRPL34, RGCC, DNAJB4, CD3D, SRSF5, PPP1R2, LYAR, CLNS1A, NRAS, UBE2J1, RER1, BIRC3, CALR, TAF9, RAB35, JAML, ZBTB1, HECTD1, GMFG, ERH, ZFAND2A, CIB1, VDAC3, IRF2BP2, TRAF1, LDLRAD4, CCDC47, ARF5, RAB8B, ST8SIA4, AHSA1, TCP1, XYLT1, TMEM9B, ARPC1B, RABAC1, ADA, SLC25A3, PRF1, PTPN6, GLA, CPD, IFI27L2, DEDD2, TMOD3, NDUFB2, RBL2, ATF1, RNF5, DNAJB1, CSF1, CD69, LTB, MRPL20, CCL5, ANXA2, HSPD1, PSMD13, CD28, ZC3H13, NDUFB7, MRPS12, CD38, DUSP23, GLUL, EED, FBXO7, TOMM22, PSMD14, USP33, FKBP4, MYH9, PFDN6, NHP2, SFMBT2, NUDC, MYLIP, ANKFY1, MRPS16, DUSP4, MRPS18C, TSLIG1, TRIP12, CALM3, VRK1, RAB5A, RNF7, CCL20, YWHAB, RGS2, COTL1, DBI, MOB1A, CCR5, SLC38A2, CCDC167, DNAJB6, SAMSN1, RPS15A, CSGALNACT2, HEG1, COPS8, EIF6, SLA, CORO1A, CD3G, CTDSPL2, AP2S1, MTRF1L, GOLGA7, SLC35E1, GIMAP1, BCL2L11, DUSP16, PPP2R1A, RBX1, IRF3, TMEM59, SERBP1, LSP1, CCT4, SASH3, PDE4D, CAP1, TGFB1, ZNF331, SRP9, TNFRSF18, HDLBP, UBXN4, DDIT4, LCP1, PIK3CD, NDUFS4, CORO1B, PSMG2, MRPL18, HADHA, HNRNPK, TMED2, BTG2, SH2D2A, DUSP5, PBRM1, EID1, PFN1, ARPC5, HNRNPUL1, NFATC2, NCF4, CANX, SCAMP2, PDIA6, CKS2, HSPH1, CHRAC1, DENR, NDUFAB1, ZNF292, ARL3, PSMB6, ZBED2, HOPX, OTULIN, KLRB1, MRPL57, GZMM, EMB, SPCS1, HSPA5

Column: mmc5.xlsx-Mac_subcluster_1-Gene-ID
Genes (264): CSF1R, PYCARD, ACTG1, EIF3H, CREM, ALOX5AP, JMJD1C, RGCC, DDX17, TLR4, SH3BGRL, VEGFA, MCEMP1, RILPL2, ARPC2, MT-ND2, PLAAT4, ERO1A, CALHM6, DDX3X, PDIA3, VMO1, RPS27A, PDE4B, CST3, CFP, EIF1, PTPRC, PSAP, NAMPT, PSME2, CD74, RPS27, FOSB, RPL35A, INSIG1, VCAN, S100A4, CD83, RPL41, SRRM2, TNFRSF1B, HBB, CANX, PNRC1, AKAP13, GRB2, LAP3, CD53, FCN1, CD14, MAN2B1, FN1, MNDA, CD86, GNG10, RHOA, IL13RA1, EIF5A, KLF4, LITAF, CTSA, FCER1G, BZW1, ARHGDIB, LYZ, FYB1, RNF213, RPSA, SIGLEC11, PRCP, GAPDH, GPR183, PPP1R15A, HSPA5, WSB1, TAGLN2, APOL2, CAMP, CLEC7A, RPL37, HIF1A, DNAJA1, OAZ1, ANXA5, CTSS, RGS2, MT-CO3, CDKN1A, ARL5B, LTA4H, RPL38, CXCL11, ACTR2, LYN, ANXA1, ITGB2, APOBEC3A, CPA3, TNFSF13B, EMILIN2, AIM2, IER3, SLC25A6, RPS12, ATP13A3, SERPINB10, IRF1, SRSF5, PECAM1, CPVL, CD164, ACTB, GADD45B, TGFBI, RPS15A, RPA3, IL1RN, BRD2, H3-3B, NR4A2, PABPC1, IFIT2, CCNL1, LAMP1, SKAP2, FCGR2B, LMNA, PSMB9, EEF2, APOBEC3B, SRGN, HSP90B1, RPL26, ARPC3, GRN, SH3BGRL3, FGL2, PLEK, PTGS2, RNASE6, FOS, PPT1, LCP1, STAT1, CXCL10, CAPG, EZR, HNRNPA2B1, OSM, SERPINA1, RNASEK, S100A11, ENO1, TYROBP, RPS20, UBE2D3, CARD16, MRC1, TPM3, GPCPD1, ADGRE5, MBNL1, RPS29, ATF4, MT-CYB, TMBIM6, CFD, NR4A3, MX1, SERPINB1, SFPQ, ELF1, S100A8, PLAC8, MSN, AIF1, JUNB, HERPUD1, TUBA1B, BTG2, ARPC4, YWHAZ, IDO1, ATP6V0C, RPL39, RNF149, RETN, PAK2, TLN1, EREG, NFKBIA, NLRP3, CORO1A, GZMB, S100A9, COTL1, PLBD1, RAC1, IL1B, GABARAP, CXCL9, HNRNPK, MT-ND4, PTBP3, HNRNPU, GLUL, BCL2A1, TKT, TSPO, MTHFD2, GNAI2, FGR, RPS23, GDI2, AREG, C5AR1, MT-CO2, PRRC2C, MT-ND1, ATF3, SARAF, SERP1, CFL1, BAZ1A, DUSP1, CALR, SMARCA5, PPA1, ELL2, IQGAP1, THBS1, MOB1A, PSMB8, CD44, AHNAK, PLXDC2, ITGA4, EIF3K, BTG1, YWHAB, JCHAIN, ACTR3, ATG3, GPR65, SRI, UBC, ARPC1B, CAP1, ZFP36, GLIPR2, CMTM6, HBEGF, SLC2A3, MPEG1, PLAUR, ALDH2, WARS1, TIMP1, SLC25A3, PRR13, G0S2, IFI30, OLR1

Column: mmc5.xlsx-Mac_subcluster_2-Gene-ID
Genes (595): MAFF, SARAF, SELL, RARRES1, TCEAL4, GPBP1, VAMP8, EFHD2, MGLL, RPS7, CMKLR1, LSP1, NRIP1, APP, DNTTIP2, ITGA6, DNASE2B, TMEM86A, SLC25A6, HMOX2, ACSL3, UCP2, PPARG, FAU, CD81, ANKRD22, RPL31, ATP1B1, ITGAV, RASSF5, ACP5, PKIB, EEF2, IRF1, RB1, SCIN, DOP1B, RPL11, TAP1, MCEMP1, PTPRC, OXSR1, LILRB4, MYO5A, PLP2, DSTN, NAMPT, NAIP, GALNT1, BZW1, RPS6, SRSF3, NDFIP1, TRIB1, SGPL1, RUNX3, CD177, HNRNPA2B1, CCND2, WAS, FCGRT, DHRS7, NR4A3, SGK1, PAK2, ABHD5, ATF3, CLTC, ADI1, CD86, SNX20, LRP1, CD4, SMS, BLVRB, FDX1, FMNL2, UBE2D1, FCGR2B, JUN, HIC1, GSTP1, BTG2, ARHGAP10, IL6R, PSAP, SCD, GPX4, ISG20, TXNDC17, ATP5IF1, CXCL8, DBI, GNPDA1, THBD, HEXA, TUBB6, NIBAN1, LIMA1, SCPEP1, RAC2, RAC1, IL13RA1, STK17A, CASS4, COLEC12, BLOC1S2, PNRC1, PTMA, SLC6A6, SDCBP, CAMP, H3-3B, PSMB8, SERPINE1, RBM3, GRN, ATG3, FOLR2, CREG1, GPR141, RPS3, GBP2, MPC2, MGST3, TGOLN2, ELL2, BIRC3, CREM, FAM20C, DRAM2, MEFV, SEC14L1, ATP6AP1, AREG, TMBIM6, CORO1A, RPS8, LPCAT2, NUPR1, TXN, MCTP1, PSME2, CST3, UBC, SUCNR1, CD302, CDKN1B, VMO1, SMARCA5, SERP1, GPX1, MYOF, ATP6V1F, MT-CYB, ARHGAP18, RPL23, SAMHD1, CPQ, GLTP, CD9, PLAU, RPL18A, CALM2, SLIRP, GOLGB1, CTSZ, RPL18, FGL2, RPS9, RPS3A, BTG1, SRSF5, PROS1, TNFRSF21, PPP1R15A, PRKACB, TGFBR1, IL2RA, VCAN, APOBEC3A, IL1RN, LRRK2, CFD, OSM, ABI1, IFI6, CCDC152, PSTPIP2, FTH1, ALAS1, NACA, BCL2L11, GPR183, RPL35A, PSTPIP1, YPEL5, RGS2, RPS27A, UBA52, DST, EIF3F, STOM, GABARAPL2, MEF2C, PSMB10, GNLY, ZFP36, CIMAP1B, CNDP2, RPL13A, LTA4H, KDM6B, CD59, RPL10, ATOX1, MYD88, RHOU, GM2A, LAMP2, MARCKSL1, SERPINB10, PLAAT4, TPPP3, FCGR2A, CHCHD6, SLC7A8, IL1R1, NABP1, SYAP1, PTPRE, ANPEP, IL4I1, INSIG1, ADD3, CTSK, HNRNPK, ABCA1, PSMB9, ALDH1A1, ACAA2, RPS19, GLIPR2, RAB11FIP1, LAMP1, CACUL1, GPR34, ATPSCKMT, NRP2, JCHAIN, MT-CO3, SLCO2B1, LY96, BEX3, CUL1, C2, SSR1, FCAR, ITM2B, CLEC2B, LIMD2, NCEH1, PEA15, ARID5A, GABARAPL1, CLEC12A, TREM2, SNX1, ARL5B, SAMSN1, ETV3, APOC4, RPS10, LGALS1, S100A11, BCL3, CRIP1, PTX3, GPD1, IFIT2, PGRMC2, LXN, DNAJB1, NAAA, MMP2, EHD1, UBE2D3, PRDX1, RTN3, RPS11, RPS24, ACTR2, CALHM6, VEGFA, RPL38, MERTK, TENT5C, C3, LIMK2, SUB1, MARCO, FNBP1, TPP1, FTL, IFITM1, EREG, FOSB, SERPINB2, BID, SLC1A3, SNX24, CERT1, AOAH, SECTM1, ITGB1, RPL5, PMAIP1, SRGN, BHLHE41, RPS5, CP, RPLP0, SLC2A3, CD63, SNX10, IRF2BPL, CD1C, CGAS, ALOX5AP, RPL22, U2AF1, SH3BGRL3, YWHAZ, SLC2A5, AP2S1, RAB13, EEF1G, SCARB2, CD52, IGF2R, APOC2, ARL4C, PITPNA, SRI, PLA2G15, ATP6V0E1, RPL9, LMNB1, REL, ANXA4, FRMD4A, SLC25A37, IRF7, GPR65, LGALS3, METRNL, RPL27, MBNL1, ARL6IP5, JAK2, RPL28, CXCL11, TMEM14A, DUSP5, NLRP3, RNASEK, TPT1, PTGS2, EZR, S100A8, CALM3, CXCL10, CSTB, RPL13, CLEC10A, CLEC6A, CARD16, NUCB1, SIGLEC1, PPA1, PDE4B, AHNAK2, TMBIM1, CCNL1, RPL6, DPP7, SEMA3C, APOBEC3B, GNS, TYROBP, RDX, ATF4, TCN2, TNFAIP3, CSF2RB, RPL4, FGR, RNH1, TMEM150B, RPLP1, ACTB, TIFA, CCL5, NEK6, NR4A2, HCK, IDH1, PIM3, S100A9, GADD45B, SLC29A1, QPCT, HCLS1, ANXA7, CEACAM3, CHI3L1, RPS23, UBB, CSF3R, CDH1, IER2, UBD, RPL3, DDIT4, CDKN1A, IL1B, CLIC4, ATP1B3, TGFBR2, CAPG, HVCN1, PTPN2, PABPC1, RTN4, TSPAN4, CTSA, RPL36AL, CTSL, PLEKHB2, VAPA, COTL1, EEF1B2, NPC2, POLR1F, VAT1, RPL30, RPLP2, SERPINB1, LCP1, ABHD12, STK17B, SLC38A6, CALCRL, KLHDC8B, FCN1, RPS13, TCEAL9, MSR1, AIM2, NHLRC3, ARRB2, MEGF9, CD33, G0S2, RIPOR2, MT-ND4, ADAM9, STMN1, CSRNP1, MOSPD2, AKR1A1, ELF1, JAML, LIPA, ACP2, BCL2A1, VSIG4, THEMIS2, MT-ND2, EIF4A3, WARS1, PLBD1, PLEK, RACK1, THBS1, IQGAP2, LMNA, FYB1, TIMP2, SGMS2, CPPED1, CNN2, SLAMF9, ITGAX, RPL37, BLOC1S6, TMEM144, TGFBI, EIF1, MNDA, ALDH2, CEPT1, VPS29, CYRIA, ASAH1, TIMP1, NR1H3, LAP3, TFRC, RPL14, TMEM176B, DUSP6, ABCG1, DAB2, S100A4, ISG15, CLEC4A, BRI3, ACO1, PECAM1, MOB1A, MX2, PID1, RPS16, ECM1, RPS15A, NOP10, EXOC5, MTHFD2, AP2M1, TMEM176A, PLXDC2, RPL7, F13A1, ATP6V0C, HSD17B14, JUNB, LHFPL2, LY86, CHRNE, SMC6, EIF3K, CASP1, SDC2, RIPK2, ADAP2, OLFML3, PEPD, CD46, CISD3, CPVL, VPS37B, EMILIN2, RCAN1, MT-ND1, SNX3, SQSTM1, TNFSF10, ARL6IP1, TUBB, LPAR6, CFP, CSTA, PLD3, SCP2, SIRPA, M6PR, SPHK1, EIF3H, ACTG1, PLTP, PEBP1, ANTXR2, PPP1CB, EEF1D, IDO1, HEXB, PRXL2A, RGS18, STX11, APMAP, PLAC8, CD83, FCER1G, RPL10A, RPS14, RPL32, MMP14, ITGA4, BSG, ID2, CYRIB, TNFRSF1B, MPP1, HEBP1

Column: mmc5.xlsx-Mac_subcluster_3-Gene-ID
Genes (301): TFRC, ALDH1A1, IFIT2, LGALS3, FABP4, CORO1A, OXSR1, GNS, KLF6, SERPINB1, DHRS7, RPLP0, HSBP1, SAMSN1, RPS29, ATP6V1F, ABI1, EREG, FCGRT, GPNMB, LGMN, HTRA1, EZR, GPX1, PLEKHB2, ATPSCKMT, GLDN, GRN, EMP3, PLD3, PLAC8, RPS3, CAMP, RNASEK, APOL2, CD52, NAMPT, CALM2, PROS1, AP1S2, CLEC12A, FGR, CANX, RPL38, NRP2, TMEM86A, TSPAN4, ITGA4, PTGS2, RPL31, CSF1R, ITGB1, PGK1, TMEM144, IQGAP2, ATP5F1A, MFSD1, VAT1, PLXDC2, DBI, VCAN, SLC38A6, PEPD, CXCL11, HERPUD1, ECM1, MARCKS, TXN, S100A4, P2RY12, IGSF6, IRF7, SCIN, IDS, CCL2, SLC40A1, UCP2, IFITM1, FMNL2, CMKLR1, IFI30, ITM2B, APOE, YBX1, LHFPL2, CCL18, LXN, RPL30, CD63, SIRPA, RETN, SLC7A8, LMNA, PLA2G2D, C1QC, ARRB2, OLFML3, ATF3, ERO1A, GYPC, CTSL, RMDN3, ARL6IP5, ITGAL, NPC2, ARHGAP18, RPS19, S100A8, FOLR2, PEBP1, MCEMP1, IL10, PRDX1, ADAMDEC1, TREM2, STK17B, ITGAX, LGALS1, PRCP, STK17A, RPL13A, RPS14, AKR1A1, M6PR, ADAM9, MMP14, STOM, RPL4, GPR141, IRF1, S100A9, CST3, MSR1, AHNAK2, GPR34, LAMP1, IER3, CD69, RARRES1, IL1RN, PLP2, RACK1, PKIB, WARS1, RPL18A, RPL23, FUCA1, CD4, G0S2, TGFBR1, TMEM176B, ATP6AP1, GRB2, EHD1, HEBP1, LILRB4, CTSH, DSTN, GPX4, FCN1, CAPZA2, TCN2, ARPC5, CPM, CTSD, RAC2, CD36, SDC2, TIMP2, MPP1, RPL13, SNX1, RPS21, SQSTM1, BCL2A1, APRT, JCHAIN, ANKRD22, RPS7, MT-ND2, LAPTM5, COXFA4, MT-CO2, ABCA1, RPL11, CSDE1, ITGAD, ABHD12, MAN2B1, DAB2, ATOX1, EMB, RNF13, HEXB, CSTB, NEK6, IDO1, MERTK, ADAP2, NDFIP1, SDCBP, HVCN1, TNFRSF1B, MOSPD2, LIPA, TIMP1, RPLP1, APOC1, S100A11, SMS, ASAH1, DUSP5, VMO1, FAU, BEX3, CCDC152, ZFP36L1, JUND, CCL8, TUBB6, APOBEC3A, SCARB2, NEDD9, SLC1A3, RPL27, RPS16, HACD4, TMEM176A, FTL, SLCO2B1, SLC16A3, CXCL8, C1QA, TMBIM6, CTSZ, FTH1, PMP22, CTSA, C2, CFP, GNPDA1, FABP5, NR1H3, BST2, ADA2, MYD88, RPL10A, ATP6V0C, CD68, MS4A7, CTSB, C1QB, BRI3, TNFRSF21, SGPL1, AP2M1, RASSF5, GM2A, KCTD12, NAAA, SLC37A2, RNASET2, SGK1, CTSC, RPS8, ATP6V0E1, PPA1, SCN1B, SLC18B1, CREG1, SRP14, SSR1, MORF4L1, SAT1, AXL, MMP2, RGS1, NUPR1, LAMP2, REEP5, C3, APOC4, IL4I1, CD84, CD3D, PLTP, JUN, CHCHD6, CHD1, CD93, RPS9, GLIPR2, DNASE2, CD59, GZMB, GSTP1, AREG, APOBEC3B, PLBD1, HEXA, TPP1

Column: mmc5.xlsx-Mac_subcluster_4-Gene-ID
Genes (362): PSMD4, GTF2I, CIAO2A, RPL10, CCL18, MT-ND4, CTSC, GNAI3, FNDC3B, SMIM15, MT-ATP6, HIGD1A, OLR1, COXFA4, RHOA, TARS1, LAMTOR5, ARF5, STAU1, EIF2S2, LAMTOR3, GPBP1L1, AKAP9, CDKN1A, IL1RN, MAP4, HMGB1, GTF2H1, MYADM, DNAJB1, SPOP, NDUFB6, ABR, RPL32, C1QA, TUBB, BPNT2, RPS15A, IL1B, FAM162A, LGALS8, MT-CYB, AREG, LPP, DDX46, SP140L, DUT, FTH1, BUB3, PDCD4, C1QB, CTSH, PSMC1, CSF2RB, RPS17, PTP4A2, CCAR1, ANXA1, GNB2, PTBP1, RPS12, GLUL, GPR183, U2AF1, CD47, HYPK, SERPINB10, ATP5PB, PCBP2, MT-ND2, RNASE6, ZNF267, TNFSF13B, RPL3, NUCLEOLIN, RPL15, GTF3C6, ZNFX1, S100A11, RPSA, ZMIZ1, EIF4H, CHMP2B, SUZ12, RPS14, DEK, MPC2, MIA3, TCP1, NPTN, CITED2, LGALS1, GOLGA4, NDUFAB1, MS4A7, RPS13, RNF181, RPL29, RPL19, CCNI, LYZ, EIF3A, VEZF1, IFI30, RPL37, HNRNPR, ADD1, RNF213, SUGT1, COPA, MT-ND3, CLK1, CD86, DNASE2, PSMD14, MFF, HNRNPC, BCAP29, DST, EREG, PSMC5, RSRC2, SUPT16H, CTSA, HNRNPA0, CD74, G0S2, ARL5A, LARP4B, RPL35A, HSP90AA1, CD63, SRGN, MYH9, PTMA, HERPUD1, CAPRIN1, TXN, RHEB, CHORDC1, PPP2R5E, DDX6, RPS25, APP, MPZL1, COLEC12, PDLIM5, RILPL2, LAMTOR2, HBS1L, RBM25, RABAC1, SRRM2, TAF15, SEC61B, B2M, TAOK3, RPL6, DOCK2, ARL6IP1, GNB1, BLTP3B, MRPL33, RPS10, FUOM, SLC2A3, FLNA, BCLAF1, RPL37A, VCPIP1, MT-ND1, SUN2, SNRPE, JUND, IRF9, RAB6A, LIPA, PSMA6, HIF1A, RNASEH2C, HUWE1, MPEG1, S100A8, MYOF, NEDD9, ABCE1, RPS3A, CHCHD2, WASHC3, SF1, SYF2, RPS18, PHF11, WDR82, JUN, TIAL1, DDRGK1, CXCL10, PPP1R15A, PRPF6, SAP18, JCHAIN, THBS1, HOOK3, WASHC4, PRPF8, ILF3, FAM168B, FUBP1, CTSS, BANF1, AGPS, EPRS1, FAM13B, EP300, PPP2R5C, MYL6, YWHAQ, PFDN2, PPP1R2, SLC25A36, PUM1, PSMA3, ATPSCKMT, CAPN2, PIK3CG, RPL39, CLIP1, SUSD6, RBM3, SHTN1, PRKCB, PKM, NT5C3A, RNASET2, RAB11FIP1, TTC3, MRC1, NRDC, RNF145, RPL9, SARAF, CREG1, ATP5MF, TRMT112, ADAMDEC1, TYROBP, SET, RPL7, LARP1, LITAF, DENR, APOE, RPL36AL, PAFAH1B2, TOMM20, SNW1, CREM, CST3, TOP2B, EEF1G, RBM5, NDUFA13, PLP2, LNPEP, LPIN2, MED13, MCEMP1, PLEC, ENY2, PDCD6IP, INSIG1, SH2B3, CALHM6, MTIF2, RPLP1, RAD23A, KTN1, RPS23, CTSL, CD9, GRN, PPP3CA, RPL41, FCN1, PRRC2C, C1QC, RGS2, RPS6, THRAP3, CTSB, AIF1, LSM14A, SAT1, DHX36, RPL21, LASP1, FAM177A1, RETN, SRSF10, RPS9, SMC6, IFI27, FXR1, TMEM131, PDCD5, DDX18, CXCL8, KRAS, SNRPD2, ENTPD4, SMNDC1, FAR1, RAB13, MRPL51, MCUB, UBE2K, ITM2B, RPS27A, CHIT1, DUSP5, PUM2, ZNF148, GADD45B, CD83, HNRNPA1, BTG1, LRPAP1, FN1, SMARCA4, NONO, SYNCRIP, DDX60L, PCNP, RPLP0, VSIG4, PARP4, APOBEC3C, EIF3J, NDUFS5, FNIP1, AP2B1, CTNNB1, LRRFIP1, CHCHD1, C5AR1, HSPD1, EHD1, WDR1, IRF2BPL, TMEM230, ZMAT2, DNAJC19, CD14, ETNK1, NFKBIA, ZC3H7A, ITGAL, ANKRD12, HNRNPH1, LGMN, PSAP
